Paper: PMC3655547
Gene lists read by software from the paper's tables and supplementary files (Rummagene). Names were converted to human gene symbols, whatever the organism studied; row order is not kept.

Column: v1.xml-Table_1-Gene_locus
Genes (9): AFF2 ATXN10 CNBP DIP2B DMPK FMR1 FXN JPH3 PPP2R2B

Column: v1.xml-Table_2-Disease
Genes (7): AR ATN1 ATXN1 ATXN3 ATXN7 CACNA1A TBP
